Paper: PMC11621137
Gene lists read by software from the paper's tables and supplementary files (Rummagene). Names were converted to human gene symbols, whatever the organism studied; row order is not kept.

Column: 11064_2024_Article_4290.nxml--Gene
Genes (9): BDNF, CCL2, CD68, GDNF, GFAP, HMOX1, IL6, NGF, TNF
